Paper: PMC2720793
Gene lists read by software from the paper's tables and supplementary files (Rummagene). Names were converted to human gene symbols, whatever the organism studied; row order is not kept.

Column: v1.xml-Table_1-Unnamed_0
Genes (9): PKD2, TRPM8, TRPV5, TRPM5, TRPV6, TRPV1, TRPM7, TRPM4, TRPA1
